Paper: PMC10067720
Gene lists read by software from the paper's tables and supplementary files (Rummagene). Names were converted to human gene symbols, whatever the organism studied; row order is not kept.

Column: fgene-14-1118391.nxml--Gene_symbol
Caption: TLR4, PEX3, and ABCC1 were identified through the intersection of DEGs and ferroptosis-related genes (**Table 1**)  Six differentially expressed FRGsCYBBCTSBSLC38A1TLR4PEX2ABCC1
Genes (6): ABCC1, PEX2, TLR4, SLC38A1, CYBB, CTSB
